Paper: PMC5952511
Source: Rummagene, which extracts columns of genes from supplementary tables. Genes are given as human symbols even where the study used another organism, and not in the table's order.

Column: JIR2018-9480497.nxml--RNA_sensor
Caption: segments were shown to activate RIG-I in a 5′ppp-independent manner via an unknown mechanism (**Table 1**)  RNA viruses and ligands recognized by RLR and TLRHelicasesRIG-IMDA5LGP2∗DDX60SNRNP200TLRsTLR3TLR7TLR8
Genes (8): TLR8 DHX58 DDX60 TLR7 RIGI IFIH1 SNRNP200 TLR3
